Paper: PMC4983023
Gene lists read by software from the paper's tables and supplementary files (Rummagene). Names were converted to human gene symbols, whatever the organism studied; row order is not kept.

Column: 12888_2016_997_MOESM1_ESM.docx-0-Subscale
Genes (6): C2 MMP11 SOS1 KRAS PTPN11 LZTR1
